Gene lists read by software from the paper's tables and supplementary files (Rummagene). Names were converted to human gene symbols, whatever the organism studied; row order is not kept.

Genes (10): VKORC1, CYP3A5, CYP2C8, CYP2C19, ABCB1, GSTM1, UGT2B17, CYP3A4, CYP2C9, NAT2
Column: v1.xml-Table_2-Variants

Genes (7): ABCB1, CYP3A4, CYP2E1, CYP2C19, CYP3A5, UGT2B17, CYP2B6
Column: v1.xml-Table_3-Variants

Genes (5): VKORC1, CYP2C19, ABCB1, CYP3A4, CYP3A5
Column: v1.xml-Table_4-Variants

Paper: PMC4716887
